Paper: PMC3652332
Source: Rummagene, which extracts columns of genes from supplementary tables. Genes are given as human symbols even where the study used another organism, and not in the table's order.

Column: v1.xml-Table_4-Associated_gene
Genes (23): AAR2, AMTN, C3, CCDC74B, CRNN, DNAI2, DPH7, DVL3, ECM2, FIGNL1, GLO1, IGF2, LCE1B, NMT1, OSMR, PAPPA, PIK3C2B, RIBC2, RPRD1B, SF3B2, SLC18A2, SRSF11, VAMP5

Column: v1.xml-Table_5-Associated_gene
Genes (23): ATG10, BNC1, CAMP, CLIP1, CNN1, CPNE9, DHFR2, DYNC2LI1, FGF5, GPR142, HERC5, IL2RG, MBD3L1, NTN3, OTUD5, PLA2G3, RELB, SAXO1, SLC36A3, SLC46A2, SLC7A3, TMEM59, TUBB2B
